Source: Rummagene, which extracts columns of genes from supplementary tables. Genes are given as human symbols even where the study used another organism, and not in the table's order.

Genes (6): BRAF NRAS TP53 APC KRAS PIK3CA
Column: v1.xml-Table_2-Unnamed_0

Paper: PMC4361942
